Paper: PMC8476450
Gene lists read by software from the paper's tables and supplementary files (Rummagene). Names were converted to human gene symbols, whatever the organism studied; row order is not kept.

Column: mmc2.docx-1-Genes
Caption: Multimedia component 2
Genes (12): EDEM1, GEMIN5, PPP2R1A, CYP2E1, GAPDH, TMBIM6, PDK2, MKRN2, YWHAQ, RUVBL1, PRKCD, PEPD
